Paper: PMC8440686
Gene lists read by software from the paper's tables and supplementary files (Rummagene). Names were converted to human gene symbols, whatever the organism studied; row order is not kept.

Column: 41431_2021_852_MOESM1_ESM.xlsx-Sheet1-gene
Caption: Total computational time for this analysis (including filtering and additional annotation steps for all 44**1**)  Supplementary_Table_1
Genes (96): SLC6A1, PNPLA6, CACNA1E, KCNH1, PTRH2, SLC25A24, EXOSC3, ZFYVE26, SELENON, NAA15, SPAST, KLHL7, TAF1, PIK3CA, NPHS1, KCNA2, ANO10, MUTYH, DYRK1A, ABCC9, SET, CIC, KIF1A, NFIB, PUF60, CUL4B, ARID1B, CLN5, MAP3K20, SPG7, FKBP14, LMNA, SPG11, TTN, SYNGAP1, FLNA, TRIO, OSGEP, SLC52A2, DNM2, ANKRD11, KIF5A, CUX1, TUBB3, PAX9, B4GALNT1, DOK7, CSF1R, CASQ1, ABCD1, TRIP4, COL6A1, NACC1, REEP1, WDR45, SCN8A, GNB1, GBA2, CSNK2A1, PBX1, EEF1A2, ATM, GJB2, PHIP, TAF2, SMAD4, CTNNB1, FGFR2, TBL1XR1, POLR3A, AUTS2, SLC16A2, EIF2B2, TUBB, TMEM107, RS1, MYH7, DDX3X, DDHD2, DMD, MAPK8IP3, STUB1, HIVEP2, CHD3, DYSF, NIPA1, HRAS, UBAP1, ACTA1, SIN3A, ASXL3, H1-4, FBXL4, ATP13A2, NAA10, AHDC1

Column: 41431_2021_852_MOESM2_ESM.xlsx-Sheet1-gene
Caption: Among the **2**  Supplementary_Table_2
Genes (23): NPHS1, TMEM107, MUTYH, GJB2, EXOSC3, FBXL4, ANO10, PTRH2, CLN5, GBA2, ATP13A2, FKBP14, KLHL7, OSGEP, B4GALNT1, TAF2, TRIP4, DYSF, DDHD2, ATM, MAP3K20, SELENON, CSF1R
